Gene lists read by software from the paper's tables and supplementary files (Rummagene). Names were converted to human gene symbols, whatever the organism studied; row order is not kept.

Genes (1004): MFSD12 GPR15 LRRC43 IGF1R SIDT2 IL10RA NEURL1B ZNF595 OAZ3 HYAL3 KMT5A PAFAH2 ZNF514 GORASP1 MMEL1 RBM26 CCDC69 PSMD4 GNLY TNXB RPL38 FAM131B FHIP2A PIANP SH2D2A SPINK2 LRP10 MGMT NBEAL2 SARDH RARG CD3G TOP2A ZFP57 ZNF747 NKG7 OSBPL3 EXOSC2 EIF2AK4 MSL1 SCRN2 ST6GALNAC1 KCNMB4 MICA DNAH1 TAS2R20 FANCA TMEM120B PTP4A3 TTC16 PPP2R5B ATG2A MYC ZNF609 EOMES CDK10 PDGFRB SERINC5 TOP1MT KLF13 PPAN THRA BBS12 MANEAL TC2N MC1R SEMA4F PI4K2A C11orf24 EVL ZNF2 DDO PPP2R5C SPON2 GMEB2 CACNB1 RPP25 SLC25A44 SNX20 EVC SLC22A4 CD34 TMIE ANKRD44 SLC34A1 FLCN ADGRB2 EPOP LSR CENPB DNMT1 CPAMD8 LRRC56 SIGIRR CSRNP1 EVC2 FBLN7 SLC12A7 CCR5 LGR6 ZNF718 LLGL2 BIN2 DOCK9 LSS ANXA9 TSFM EMC9 THEM4 ADARB2 SNX8 NETO2 ARAP2 LAG3 DOK4 RAPGEFL1 FN3KRP GIPC3 EHD1 GADD45A GHRL SEL1L3 VIPR1 RPS3A CHMP7 TESMIN UBIAD1 SMPD2 TMOD3 PKP4 ABLIM1 PPP1R3E PAICS UBE2Z COQ5 CXCR5 GAMT DRAXIN LTB PLAAT5 FYCO1 MTSS1 EIF2D PODXL2 S100A6 CD70 ARHGEF12 PRDM1 NCAPG2 ATF3 PSEN2 KCNK6 PLA2G6 LSM7 PTPRS C2 GSDMB DCAKD TJP3 NPPA ORMDL3 IL10RB H3C4 PDE7A MORC2 CEP72 EXOC2 FBXL5 MMP11 MRI1 TNFSF9 TNFRSF4 TNFSF14 GGA1 GLMP YIF1B MMP17 PRXL2B SCMH1 SYVN1 TRARG1 NUCB1 CAND2 ACE MAP3K13 ABCC5 EIF3L MAN1C1 LOC102724971 LRRC8B CUL7 MPI HLF TCF4 PRR5L TAS2R14 UBXN2A EXOC3 UBALD1 PYCR3 HFE EYA3 TRIM46 SCRN1 SPTSSB P2RY14 ARPC5L CAPG PIP4K2B DLG5 PTK2 DHRS4 PVALB MLXIP TIFAB CCR4 SPEN TTC39C CALR CSNK1G2 IRF7 GOLGA7B SFXN2 LYRM9 EPS8L1 BAK1 POLR1H ATP8A2 DIPK1B RFTN1 RCBTB2 EIF4B DCP1B STX1B NUP210 TSPAN18 FXYD6 ATP11A MAFK CFAP251 RNF34 NDUFS5 DTX4 SLC19A2 INTS1 SH3BP1 C2orf68 LYAR ENDOV ALDH7A1 AAGAB SPIRE2 KIF21B HTT SLC35B1 POU6F1 INF2 SLC22A16 UNC93B1 GP5 ADGRG3 JAML RCOR1 P3H3 SETDB1 CCRL2 DPH1 TPD52L2 MFN2 EFHD1 NFATC1 GPR68 CFAP44 NCF4 TNF CCR2 SCD PRR4 DDR1 RARA NDUFA10 LRRC61 UHMK1 CD28 RETSAT PGAP3 FLOT1 TIE1 IL27RA VAMP1 PSMG3 TMEM51 ZNF768 ZNF662 LRRC8C NPL HOOK1 PTMS ZBTB24 MRPL49 DNTTIP1 CCDC12 ELP3 MYL11 ICOS NRP1 TECPR1 SEMA4A HLA-C CASC3 SERTAD1 UAP1 TLDC2 FANCD2 SFRP5 MAD1L1 SAMHD1 NFATC2 BAALC PNMA1 PPFIA3 NSD1 MAP3K5 TPPP MYO1G BCL9L PCID2 PNMA8B WNT6 ZFP90 PWP1 COX19 ZNF391 SLC4A8 COL8A2 SOAT2 PIK3R5 JUNB CD82 ZNF395 ZBTB46 B4GALT2 OAZ2 RIPK4 SNX27 CDH1 AP3S2 PPP1R15A CARMIL3 RNF112 MKNK2 TTC21A NDUFAF5 C19orf84 BAIAP2L2 SLC22A17 KIFC3 NCR3 EEIG1 DVL3 ROBO3 MAML2 EEF1AKMT3 MXRA7 NEU1 TPCN2 MPIG6B IRF1 ING5 TMPRSS9 USP40 S100A12 ADAM15 PDIA6 ATG4D PLXDC1 RNF157 CDKN1C PDE4A OPLAH ZBTB22 STX4 CDC40 CD300A ULK3 PARD3 MTIF3 DDB2 TNNT3 DNAJA3 PLEKHO2 GLUL MPST ITGAL PDE6B SHC2 PRX SCAMP4 GALT TENT5C MTURN PRSS16 CLCF1 TRIM69 ZMYND15 EPHA1 SDC3 TUBB4A PPT2 PRRT1 LEF1 TBXA2R RIPK3 FBXO48 TTYH2 CC2D1A TNFRSF18 LRRC8D CD38 DHRS4L2 COX4I1 VPS33A RTL10 FILIP1L OLIG1 BET1L MAP3K10 PLD6 TESPA1 KIF19 DTHD1 TRAF3 CISD3 RDH13 CLDND2 IMMP2L VPREB3 RER1 MORN4 HLA-G WFIKKN1 ADAT3 ATP8B3 ADGRG1 MERTK GSE1 RIPK1 HOPX SPSB1 PITRM1 TMEM184A ESR2 SESN2 FIG4 ACP2 RASSF1 TINF2 PRDM15 SERAC1 FBXW4 DIABLO GDF11 TAGLN ZFP36L2 EFNA1 STK38 RIC8A CDHR1 DYNC1H1 PATL2 SPATA2L UBASH3A FUT2 ME3 VAV2 VWA7 ADAM11 LY6G5C IQGAP2 TNFRSF8 PCBP3 ST6GALNAC6 PSMB3 TALDO1 HELZ LRRN3 BMI1 BEND7 GSDMD FOXK2 HMGXB3 SPG21 AP3D1 GATA3 RHPN1 BMF CYP1B1 PASK ZFHX3 APLF PEX6 CELA1 GTSF1 AGAP2 PDCD1 LINGO3 TNFAIP2 USP28 DUSP4 TATDN1 PRRT3 IGHMBP2 BCL7A ZNF276 TMEM45B PRR3 RPL29 SERTAD3 MAL MPL RNF5 KIF1B RPL3 PINLYP COL6A1 FBLN5 ARHGAP22 UPF3A SDHA DDIT4 TSNARE1 CLDND1 LMNTD2 KLHL17 DPM2 THBS1 OLIG2 HES4 GMPR2 TBC1D31 CDKN1A CD3D S100PBP MYBPC3 NLRP2 ZNF385D UXS1 CDC16 SIGLEC7 SETD2 RAPGEF1 ICAM1 SERPINB9 RAF1 PLEK PPP3R1 GPT2 ADAMTS10 CD4 ASIC1 SH3RF3 ABI3 CCHCR1 AGO2 ZFAND2A IGFBP3 EXTL3 CHCHD2 QTMAN KCNQ1 S1PR5 LMO7 HID1 LCN8 CYB561 KIAA2013 SPPL2B CYP2E1 ZCCHC14 C16orf86 SLC44A1 FKRP TBCB NRXN2 LDLRAP1 BST1 USP19 GIPR GPR55 CLEC4F SLC9A3 MFHAS1 IZUMO4 RAB10 TBX21 FTL ADCY4 ACSL6 SLC25A22 P2RY11 SMAD3 CX3CR1 F2R NOTCH4 PPP4R3A PLTP TBCD ARVCF LRFN3 AHRR EVI5 SYT11 ADIPOR2 SCAMP5 TOMM7 PLOD1 MTMR12 ARL2BP GNA11 AMIGO1 INPP5E MTHFD1 ATP1A1 TP53I3 COLQ GNGT2 DBP WNT10A TASP1 ACVR1B ARL8A UBASH3B TAB1 GRAMD2B SUN1 CPNE5 EVA1B CCDC127 PGGHG HS6ST1 WASF1 MRPS26 LASP1 FGFBP2 ALS2CL ANPEP TNPO2 SLC36A1 ATP9A PHLDA3 RBSN TBC1D19 TRIM65 FAM228B KEAP1 TNFRSF13B PCNA POU5F1 SKAP1 PTX4 JMJD6 KIT CD63 ZBTB16 HOXB2 GM2A METRNL CCDC50 PNOC GABBR1 OSBPL5 REC8 COL6A2 MIDEAS MYH11 POU5F1B RECQL5 DTNB TSPEAR PCP2 OSBPL7 RHOBTB2 SEPHS2 MFNG FZD2 GPR25 ADAMTSL5 ISOC1 PKNOX1 KREMEN1 CSF1R HLA-A HLA-B HLA-F RTKN2 NUP85 ATOH8 KMT2A LAMB2 CYP2J2 MPRIP CARS1 ABHD14B NFE2L3 KLHL29 BZW2 CLIP3 FOXJ1 ADGRG5 SLC16A5 SELENON LMNA XAB2 SAMD10 GPR146 KLF2 MYO15B NGFR NDUFB9 FHIT SLC61A1 IDH1 GET3 PRSS23 CD72 ZNF184 MDC1 ARMC2 CSTF3 SLC39A11 LTA C4A ARRDC5 ATG101 PSME1 CXXC5 MROH6 CDC42BPG RNASEH2B IER3 RIPOR1 STMN3 DHCR7 LGALS1 CEP170B GPR157 SLC23A2 PTPN7 CD22 WIPF2 FBRS RPS6KA2 REPIN1 RAB40B C2CD2 ACOT4 ARID5B RBM6 CARMIL2 DIRAS1 IGFBP4 CNTNAP2 FN3K KCNN4 NDEL1 KIR3DL2 TSEN54 CLPTM1L THBS3 SPG11 SYCE2 MGAT5 SLC8A3 TCF7 SORT1 MMAA PBX2 CCDC32 AVPI1 NCALD PLCD1 PRKCB PFAS ETFA GLIS2 SH2D1B SYNJ2 LY6G6F S1PR2 MTHFR AGAP4 BAIAP3 PRKAR1B SACK1H SPATC1L DCAF11 KCNA6 KLC1 RNF167 PPP5C HSD17B14 CD151 H2AC8 COPS3 SCAPER KIAA1671 CD3E BRK1 CLMB GNB3 CLEC16A TREML4 SLC24A3 CAMSAP2 COMMD1 SMARCB1 CCR7 ITGB7 EXO5 MAEA XYLT1 CENPF LRBA CHKA TREM1 UHRF1 TNNT1 TGFB3 UVSSA GSTT1 CACNA1I C1orf226 SPINT2 TCF19 IFITM3 PDGFB PPP3CC CPLANE2 AMN CRABP2 WDR82 MOB3A ANO9 ABHD17A XCR1 THBS4 RNF39 HCST CASP6 HOXB4 YBX3 CPOX PRKCA DEPDC7 MACROH2A1 FOXK1 RGS16 ADAP1 THADA ECRG4 SPOCD1 BANP CCR9 HIF1AN ANKRD55 IFNGR2 TCP11L1 CRELD1 QTGAL BAIAP2 LPCAT1 AFDN HOXB3 H2AZ2 NEDD8 ITGAM BAX DUSP3 MEOX1 CUL9 HIVEP3 SORBS3 SIRT3 NCK2 TTLL12 ITGAX ACOX1 ZNF707 NPDC1 RNF216 MRPS7 ACER1 SLC7A5 GNG7 ARHGEF11 ALDH3B1 GALNT2 ARL4C PFKP TRIM47 CCDC88C PLEKHN1 TTC34 S100A4 NPM3 JAKMIP1 MED26 ZDHHC11B MICAL1 PMEPA1 PPM1F PLCH2 IL6ST MCF2L PRDM8 PPIA FHAD1 MPP2 CATSPERG MAN2B1 S100A9 GPR171 TSPAN4 CUX1 CCDC102A ADD2 NET1 DBF4B DPYSL2 ZFYVE21 PIF1 AK1 TRAF5 PLEC SYNGR1 COMMD10 CRB3 FAM124B PPAT SGSM1 MACF1 SH3BP5 PITPNA SAMD1 STOM MRPL9 APBA2 SLC67A1 LTB4R RASGRP2 KNDC1 PDLIM1 RBM23 B4GALNT4 ITPKB PHACTR4 KCNMA1 XXYLT1 DOHH PIGV PIP5KL1 ZMIZ1 IFT140 POLR2C DERL3 SYNE2 KIRREL3 TMEM62 SLC2A5 PI16 CD96 NOC2L EMILIN1 GAS2L1 SLC7A7 TNNI2 IL11RA ZNF775 GZMM ZNF785 TEKTIP1 NRM GGTA1 GIMAP6 EPHA4 LIM2 EVPL NR3C2 ARHGAP27 COMTD1 PEAK3 FBXO42 PSME2 GNA12 SIGLEC9 GFI1 TRIM26 PSRC1 TFAP4 PDCD6 DPP9 TRAPPC9 CCR8 HK2
Column: mmc2.xlsx-S14-Unnamed_6

Genes (5): PRR4 TAS2R20 GRHL1 ADAM17 TAF1B
Column: mmc2.xlsx-S15-Unnamed_3

Genes (6): PRR4 TAS2R20 ADAM17 TAF1B TAS2R14 GRHL1
Column: mmc2.xlsx-S15-Unnamed_6

Genes (171): GRK4 CD86 ZFP57 NCF4 FAM219B LRBA AP3S2 SEH1L STRN4 CCDC107 NSUN6 L3MBTL3 PMEPA1 PRR5L AJUBA USP19 COL7A1 ARHGAP35 GEMIN7 EIF2AK4 ZNF875 ARIH2 EVC2 HM13 AHRR CNN3 RASGRF2 ILDR1 MSC ZNF518B TAPT1 EPHX1 P4HTM LEP HLA-G CEP128 LRRC1 KIF13B KIF22 RBM28 PVALB ACTR1A NRP2 NPM2 EXOC2 APBB2 METTL2B CELSR3 NSUN4 MACO1 THEM4 ZNF239 RNF175 SSBP2 ARSB C3orf62 FSTL1 ARL4C TMEM200A ABHD10 PIK3R3 RCAN2 HLA-F MGAT3 SPPL2B CCDC127 SLC34A1 NKPD1 TMPRSS6 BMF QRICH1 SFXN2 DUSP4 COL5A2 TFAP2E PHLDB2 NUDT5 TMEM63A ATPAF1 IRF8 CERS4 KRABD5 SELENON EZR BCO2 NKAPL ID2 HGD PPIA SLC37A3 ZSCAN9 SLC7A8 DYM PRXL2A TLR2 SIT1 MAN1C1 IL18 BMP1 IHO1 GTPBP4 RUNX1 UNC13B LAP3 CC2D2A RB1 GCNT2 SNX27 TRIM24 GABBR1 RAB19 CSGALNACT1 SIGLEC15 EVC ZNF300 C1orf216 GNG8 STK32B PPA1 LPAR6 SAMD3 GPR55 ZNF718 CD72 CDC42EP4 MPI ANXA2R SLC22A17 RTN1 MYO1G ALDH7A1 GSE1 LSM7 FAM114A1 LMO7 MOK ZKSCAN4 TAF7 LDLRAP1 RIMS3 AMT MPST TPM2 PCTP CD38 CDC123 TRNAU1AP SRP9 PPP1R3E RCCD1 SYTL3 CCDC71 NSUN7 WDR6 ADCY9 CAMK1D RUSC2 GARIN1A MKNK1 CALM3 C1orf115 ULK3 WDR37 PTGIR ANPEP IFT57 KCTD17 FAAH GFI1 SSR3 ZSCAN26
Column: mmc2.xlsx-S16-Unnamed_3

Genes (173): C1orf216 CEP128 ARHGAP35 ATPAF1 FSTL1 MGAT3 LAP3 ZNF595 EXOC2 KIF22 NRP2 SYTL3 ZNF518B MPI METTL2B LDLRAP1 C3orf62 RIMS3 RAB19 PRXL2A TRIM24 RASGRF2 NSUN7 EVC2 PAK6 CCDC127 CCDC71 NKAPL HLA-G GFI1 THEM4 AP3S2 CD38 SPPL2B EPPK1 BMP1 TMEM200A ANXA2R GARIN1A CC2D2A MKNK1 ZNF875 KRABD5 STRN4 TMPRSS6 IRF8 PRR5L IFT57 CDC123 NSUN6 FAM219B SAMD3 EZR LSM7 C1orf115 DYM TFAP2E DUSP4 SLC37A3 GNG8 CD72 LRBA TAPT1 SRP9 GPR55 CDC42EP4 PPP1R3E GRK4 RUSC2 MYO1G TAF7 COL5A2 GTPBP4 AHRR QRICH1 ZNF239 MACO1 ABHD10 ANPEP CD86 CNN3 LRRC1 NUDT5 MAN1C1 SEH1L LPAR6 PHLDB2 NPM2 STK32B EVC KIF13B MPST RB1 NKPD1 TRNAU1AP CCDC107 IHO1 NCF4 CALM3 AJUBA AMT TMEM63A ZNF718 RCAN2 RNF175 ULK3 ARSB ZNF300 LEP RCCD1 IL18 ZFP57 PTGIR FAM114A1 WDR6 KCTD17 ID2 CSGALNACT1 SIGLEC15 SLC7A8 GEMIN7 MSC CERS4 EPHX1 SNX27 SLC22A17 PVALB SIT1 WDR37 HLA-F PCTP CAMK1D COL7A1 GSE1 UNC13B PIK3R3 ARL4C PPA1 HM13 APBB2 LMO7 CELSR3 SELENON L3MBTL3 RBM28 ILDR1 RUNX1 GCNT2 MOK SFXN2 ZSCAN9 SLC34A1 NSUN4 PPIA ARIH2 USP19 TLR2 ADCY9 RTN1 BCO2 GABBR1 PMEPA1 FAAH EIF2AK4 ACTR1A P4HTM TPM2 ALDH7A1 SSBP2 ZKSCAN4 SSR3 HGD BMF
Column: mmc2.xlsx-S16-Unnamed_6

Genes (57): CDK6 PRDM6 SLC5A2 TSHR STK31 GPNMB CAV1 BCHE MAP2K1 GABRG1 PON3 FAAH ACTB NCOR2 MANBA CYP1A1 NRP2 GSN THBS1 PIPOX CSGALNACT1 CIAO2B HSPA2 BHMT2 SLC5A7 KDR TRPM3 IP6K2 KATNB1 KCNK5 ADGRL4 ADCY9 OSR1 RUNX1 LPCAT1 PCSK5 CD47 TBXAS1 FLT4 TAOK3 TCF4 KCNK4 PTPN2 PLA2G7 CAMK1D TGFBI ENTPD1 SIGLEC15 AHNAK TNS3 KCNQ3 GABBR1 MAP3K10 MGAT3 LPAR6 IL18 PTP4A1
Column: mmc2.xlsx-S19-Unnamed_5

Genes (185): COL5A2 WDR37 C1orf52 SAMD3 CLIC5 RUSC1 THBS4 GCNT3 KIF26B TSHR RUNX3 MACROH2A2 GABRG1 NRP2 CSGALNACT1 CIAO2B ADCY9 GFI1 KCNQ3 PHAF1 OSBPL5 TOX PSKH2 MAN1C1 TFAP2E ELP5 C11orf52 RUSC2 TMEM213 LRRC1 CERS4 DMGDH TAX1BP3 AHRR EXOC2 TGFBI KLHL31 MYO7A GNPNAT1 SASH1 ZNF518B CACNB4 TRPM3 ZNF582 TAF4 IER5 UNC5B PTPN2 CBLC ZNF574 ASZ1 SLC39A14 FLT4 IL18 PHAX LMO7 COL5A1 NFYC SLC12A8 IZUMO1 GJD3 RWDD1 ZNF226 MAPRE2 ZC2HC1C RCCD1 THBS1 MEGF6 ADGRL4 COX4I2 ALDH1L1 RNF175 HSPA12B PIPOX IP6K2 SLC5A7 BCHE GCNT2 KDR OLFM1 MYO1G SLC25A2 FRMD4A ZNF536 ARL5B RAB19 MAP2K1 CYP1A1 PTP4A1 GABBR1 NCF4 ABHD10 FIBIN H1-1 ENTPD1 CALD1 LTBP1 BCL2L14 GPNMB C1orf115 CAMTA1 THAP11 HSPA2 DYDC1 HMCN1 NKAPL GIPC2 TBC1D16 CPEB3 CD47 CDK6 AHNAK TMEM100 PLA2G7 IDO2 ZNF875 CNNM2 LPAR6 CEBPE SPOCK3 CDC42EP4 TNFRSF19 ADD1 PROM1 KCNK4 SIGLEC15 DLGAP2 ADGRL2 FBXL5 YBX2 TNS3 FAAH RBMS3 MESP2 JCAD STK31 MYEF2 EVI5 MDFI WNT9B IHO1 CAV1 FSTL1 CHORDC1 PER3 CPE MGAT3 EVC2 MAP3K10 CABCOCO1 COL7A1 PDZD7 FRZB BHMT2 SDK1 MAML3 MRPS6 FAM184B GMEB1 RTN1 ARFIP2 PMEPA1 KHDC1 USP44 VWA3B SLC44A3 ILDR1 NPM2 VWCE ATP6V0A4 NSUN7 THEM4 NKPD1 DLG5 CDH9 HILPDA ARL3 ARL4C RUNX1 PON3 CNTNAP2 ZNF300 KCNK5 CAMK1D CCDC178
Column: mmc2.xlsx-S21-Unnamed_8

Genes (106): DLGAP1 GPR68 CYP1B1 MYOM1 ALPG PPP1R15A RGS12 CMSS1 MBP BMERB1 SPTBN1 FAM111B ZMIZ1 SEMA3C ACVR1C RARA GPR55 RIN1 IMMP2L PIK3R5 ARHGEF3 RND1 MOB4 FSCN1 SMG6 IER3 RUNX3 GALNT7 PPCDC HMGA2 ANKH NRP1 CYTH4 KCNE4 ADCY9 TSHZ1 DSCAML1 NAA60 DMTN ITGB5 XYLT1 CDKN1A TNRC18 PALM2AKAP2 ITPK1 PTK2B PSKH1 NOS1AP MTSS1 SLC9A8 CNTNAP2 MGAT3 CCM2 CIRBP LMO2 ATP9A ZBTB16 SLAMF7 CRYBA4 CLDND1 INPP4A FGF23 PRSS23 GFI1 TUT7 EPHA4 BMF SLC44A1 THBS1 ETS2 SIN3B ERLN SRD5A3 LRRN3 C10orf105 NRXN3 PRRC2B HS6ST1 NEURL1B NBR1 SKAP1 ITGAL RPAP2 ATOH8 ANPEP GNG12 ALPP ZDHHC14 F2RL3 CSRNP1 SRM HOXA5 NEDD9 CPOX GNA12 SLC24A3 CPAMD8 FOXP1 CAMTA1 CD300LB SMIM3 ETV6 MIDEAS ARRB1 AHRR SLCO4A1
Column: mmc2.xlsx-S24-Unnamed_11

Paper: PMC10825325 (part 2 of 2)
